Gene lists read by software from the paper's tables and supplementary files (Rummagene). Names were converted to human gene symbols, whatever the organism studied; row order is not kept.

Genes (10): FAU, RPS23, RPS27, RPS21, RPS24, RPS28, RPS13, RPS18, RPS20, RPS15
Column: SC-015-D3SC06175B-s001.pdf-0-S2

Genes (5): C3, C5, RLN2, C4A, C2
Column: SC-015-D3SC06175B-s001.pdf-3-1-Nd; SC-015-D3SC06175B-s001.pdf-4-1-Ce; SC-015-D3SC06175B-s001.pdf-9-1-Ce; SC-015-D3SC06175B-s001.pdf-10-1-Nd

Paper: PMC10882510
